Paper: PMC12375789
Source: Rummagene, which extracts columns of genes from supplementary tables. Genes are given as human symbols even where the study used another organism, and not in the table's order.

Column: 41598_2025_Article_17067.nxml-Table_2-Receptor
Genes (5): MMP2, MMP3, MMP8, MMP9, PLG
